Paper: PMC12260517 (part 4 of 4)
Gene lists read by software from the paper's tables and supplementary files (Rummagene). Names were converted to human gene symbols, whatever the organism studied; row order is not kept.

Column: can-24-0044_supplementary_tables_suppst.xlsx-ST9E_SMARCA4KO_IPMS_interaction-Unnamed_2
Genes (1236): AAAS, AASDHPPT, ABCB7, ABCE1, ABHD12, ABL2, ACACA, ACAT1, ACOT9, ACTC1, ACTG1, ACTL6A, ACTN4, ACTR2, ADAM23, ADAR, ADPRS, ADSL, AFDN, AFG3L2, AGAP3, AGK, AGL, AGO2, AGRP, AHCTF1, AHCY, AHNAK, AHNAK2, AKAP8, ALB, ALDOA, ANAPC1, ANAPC10, ANAPC7, ANKRD10, ANTXRL, ANXA11, ANXA2, ANXA4, ANXA7, API5, APMAP, APOO, APPL1, AQR, ARG1, ARHGEF17, ARHGEF2, ARID1A, ARID1B, ARID2, ARID3B, ARIH1, ARL6IP5, ARLN, ARRDC2, ASB3, ATAD3A, ATAD3B, ATL3, ATP13A1, ATP1A1, ATP1B3, ATP2A2, ATP5F1A, ATP5F1B, ATP5F1C, ATP5F1D, ATP5ME, ATP5MG, ATP5MK, ATP5PB, ATP5PD, ATP5PO, ATP6AP1, ATXN2L, AURKA, AZGP1, BAG4, BAX, BAZ1B, BCAP31, BCKDK, BCL7B, BCL7C, BCL9, BCL9L, BCLAF1, BCS1L, BICRA, BICRAL, BLMH, BMI1, BOLA2, BPIFA2, BRD7, BRD9, BSG, BST2, BTAF1, BTN2A1, BUB3, BUD31, BZW1, BZW2, CAD, CALML5, CAMK2D, CAMKK1, CAND1, CANX, CAPNS1, CAPRIN1, CAPZA1, CAPZB, CARM1, CASP14, CAT, CBX8, CCAR1, CCDC157, CCDC47, CCNB2, CCT2, CCT3, CCT4, CCT5, CCT6A, CCT7, CCT8, CD276, CD9, CDAN1, CDC20, CDC40, CDC42, CDCA2, CDK1, CDK20, CDK2AP1, CDKN1C, CDKN2A, CDSN, CECR2, CELF1, CEMIP2, CENPV, CFL2, CHCHD3, CHD2, CHD4, CHD5, CHD7, CHERP, CHTF8, CISD1, CISD2, CKAP4, CKAP5, CLASRP, CLTC, CLUH, CNKSR2, CNN1, CNN2, CNN3, CNOT1, CNP, COA3, COIL, COL7A1, COPS3, CORO2A, COX4I1, COX5A, COXFA4, CPAP, CPNE3, CPNE7, CPSF1, CPSF2, CPSF3, CPSF7, CRISPLD1, CRNKL1, CRTAP, CSE1L, CSNK2A2, CSNK2B, CSRP2, CST5, CSTF1, CSTF2T, CTBP1, CTBP2, CTNNA1, CTNND1, CTPS1, CTSD, CX3CL1, CYB5B, CYB5R3, CYC1, CYP51A1, DAD1, DAP3, DARS1, DAZAP1, DBF4B, DBN1, DCAF7, DCD, DCXR, DDOST, DDRGK1, DDX1, DDX17, DDX21, DDX24, DDX39A, DDX3X, DDX47, DDX49, DDX5, DDX50, DDX6, DEFA1, DHCR7, DHRS7, DHX15, DHX30, DHX36, DHX9, DKC1, DLX2, DNAJA3, DNAJC10, DNAJC13, DNAJC19, DNAJC7, DNMT1, DOCK1, DOCK7, DOT1L, DPF1, DPF2, DPF3, DPM1, DPM3, DPYSL2, DROSHA, DSC1, DSC3, DSG1, DSP, DUSP14, DYNC1H1, DYNLL1, DYNLRB2, E2F8, EBF3, EBP, EEF1A1, EEF1D, EEF1G, EEF2, EFNB1, EFTUD2, EIF2S1, EIF2S3, EIF3A, EIF3D, EIF4A1, EIF4A3, EIF4E, EIF4G1, EIF5AL1, EIF6, ELAVL1, ELL, ELMOD2, ELOB, ELOC, ELOVL1, EMC1, EMC2, EMC7, EMC8, EMD, EML3, EML6, ENO1, EPPK1, EPRS1, ERCC6L2, ERH, ERLIN1, ERLIN2, ERP44, ESYT1, ETFA, EWSR1, EXOC7, EXOSC4, EXOSC7, EZR, F11R, FABP5, FADS2, FAM120A, FAM120B, FAM120C, FAM178B, FANCD2, FARSA, FASN, FBL, FBXO22, FDFT1, FGA, FHIP1B, FIP1L1, FKBP11, FLG, FLG2, FLNA, FLNB, FLNC, FLOT2, FMR1, FN1, FUBP1, FUBP3, FUS, FXR1, FYTTD1, G3BP1, G3BP2, GANAB, GAPDH, GATAD2A, GATAD2B, GCLM, GCN1, GDI1, GEMIN5, GIGYF2, GIPC1, GLG1, GLRX3, GMDS, GMPS, GNAI2, GNAS, GNB1, GNB3, GP5, GPD2, GPI, GPX8, GRB2, GRIN1, GRN, GRSF1, GSDMB, GSR, GSTP1, GTF2I, GYG1, GYS1, H2AC1, H2AZ1, H2BC18, H3C15, H4C1, HACD3, HADHA, HADHB, HAPLN3, HASPIN, HAX1, HBA1, HBB, HCCS, HCRTR2, HDAC1, HDAC11, HDAC2, HDAC6, HDGFL2, HEATR1, HELLS, HELZ, HELZ2, HEMGN, HIGD1A, HMBOX1, HMG20A, HMOX2, HNRNPA0, HNRNPA1, HNRNPA2B1, HNRNPA3, HNRNPAB, HNRNPC, HNRNPD, HNRNPDL, HNRNPF, HNRNPH1, HNRNPH2, HNRNPH3, HNRNPK, HNRNPL, HNRNPLL, HNRNPM, HNRNPR, HNRNPU, HNRNPUL1, HNRNPUL2, HPRT1, HRNR, HSD17B10, HSD17B11, HSD17B12, HSP90AA1, HSP90AB1, HSP90B1, HSPA1A, HSPA5, HSPA8, HSPA9, HSPB1, HSPD1, HSPH1, HTRA2, ICE1, IDH3B, IER3IP1, IGF2BP1, IKBIP, ILF2, ILF3, IMMT, IMPDH2, INPP5K, IPO4, IPO5, IPO7, IQGAP1, IQSEC3, IRGC, ITCH, ITGB1, ITGB8, JUP, KCTD15, KDM1A, KDM5D, KDM6A, KHDRBS1, KHDRBS3, KHSRP, KIF13A, KIF14, KIF2B, KIF4B, KLHL22, KMT2C, KMT2E, KPLCE, KPNA1, KPNA2, KPNA3, KPNA4, KPNA6, KPNB1, KPRP, KRT1, KRT10, KRT13, KRT14, KRT16, KRT17, KRT19, KRT2, KRT27, KRT31, KRT33A, KRT33B, KRT5, KRT6A, KRT6B, KRT74, KRT75, KRT77, KRT78, KRT8, KRT80, KRT81, KRT85, KRT86, KRT9, LAMA2, LAMP1, LANCL1, LARP1, LARP7, LBR, LCLAT1, LDHA, LDHB, LGALS3BP, LGALS7, LIF, LIMA1, LIMS1, LIN28A, LMAN1, LMAN2, LMNA, LMNB1, LMO7, LOC102724594, LRFN2, LRPPRC, LRRC15, LRRC59, LRRD1, LRWD1, LSM12, LSS, LTB4R2, LUC7L3, LUZP1, M6PR, MAGED1, MAGOHB, MAGT1, MAP1B, MAPK1, MAPK1IP1L, MAPKAPK3, MARCKSL1, MATR3, MAU2, MBD3, MCM3, MCM4, MCM5, MCM6, MCM7, MCMBP, MDC1, MDN1, MEMO1, MESP2, MGST1, MGST2, MICAL1, MIF, MIPEP, MKI67, MKRN2, MLEC, MLLT10, MMGT1, MOB4, MOGS, MOV10, MPG, MRPL11, MRPL41, MRPL43, MRPL49, MRPL53, MRPS14, MRPS22, MRPS27, MRPS34, MRPS6, MSANTD2, MSH2, MSH6, MSI1, MT-CO2, MTA2, MTA3, MTCH2, MTCL2, MTHFD2, MTREX, MUCL1, MYBBP1A, MYCBP, MYEF2, MYH10, MYH14, MYH9, MYL12B, MYL6, MYO1B, MYO1C, MYO9B, MYOF, NACA, NACC1, NACC2, NAT10, NCAPD2, NCBP1, NCBP2, NCBP2AS2, NCCRP1, NCLN, NCOA5, NDC1, NDUFA6, NDUFB4, NDUFS2, NDUFS3, NEB, NES, NFAT5, NGDN, NIPBL, NIPSNAP1, NIPSNAP2, NKRF, NME1, NME4, NNT, NOL6, NOMO2, NONO, NOP53, NOP56, NOP58, NPHP3, NPM1, NR2F6, NRAP, NSDHL, NTPCR, NUCLEOLIN, NUDT16L1, NUDT21, NUFIP2, NUMA1, NUP107, NUP133, NUP153, NUP155, NUP160, NUP188, NUP205, NUP210, NUP214, NUP35, NUP37, NUP50, NUP54, NUP62, NUP85, NUP88, NUP93, NUP98, OCIAD1, OR56A1, ORC4, OTC, OTX1, OTX2, P3H1, PABPC1, PABPC4, PABPN1, PAICS, PAIP1, PAK4, PALLD, PAM16, PARP1, PBRM1, PCBD1, PCBP1, PCBP2, PCID2, PCM1, PCMT1, PCNA, PDCD11, PDCD6, PDCD6IP, PDE12, PDHA1, PDIA6, PDLIM5, PDS5A, PEF1, PEG10, PELP1, PFKM, PFKP, PFN2, PGAM5, PGK1, PGRMC1, PGRMC2, PHB1, PHB2, PHF10, PHF5A, PHF6, PHGDH, PHKG2, PI15, PI4KA, PIGR, PIKFYVE, PIP5K1A, PITPNM2, PKM, PKP1, PKP2, PKP3, PLB1, PLEC, PLK1, PLOD1, PLP2, PM20D2, PNMA2, PODXL, POF1B, POFUT2, POLD2, POLDIP3, POLE, POLR2A, POLR2B, POLR2C, POLR2E, POLR2G, POLR2H, POLR2I, POLR2J2, POLR2L, POR, POU5F1, PPIA, PPP1CA, PPP1CB, PPP2CB, PPP2R1A, PPP2R2D, PPP3CA, PPP6C, PQBP1, PRAMEF13, PRDM1, PRDM13, PRDX1, PRDX3, PRDX4, PRDX6, PRKDC, PRMT1, PRPF19, PRPF31, PRPF39, PRPF6, PRPF8, PRPS1, PRPS2, PRRC2B, PRSS1, PRSS3, PSMA3, PSMB1, PSMD2, PSPC1, PTBP1, PTCD3, PTCHD3, PTRH2, PUF60, PUM1, PUM2, QKI, QPCTL, RAB10, RAB11B, RAB14, RAB18, RAB1A, RAB1B, RAB21, RAB2A, RAB2B, RAB5C, RAB6A, RAB7A, RAB8A, RAB8B, RAC1, RAC2, RACK1, RAD51, RAE1, RALA, RALY, RAMAC, RAN, RANBP2, RANGAP1, RAP1B, RAVER1, RBBP4, RBBP7, RBM10, RBM14, RBM15, RBM17, RBM24, RBM25, RBM3, RBM39, RBM4, RBM45, RBM4B, RBM6, RBM7, RBM8A, RBMS3, RBMX, RBMXL1, RBPMS2, RCBTB2, RCC1, RCC2, RECQL5, RFC2, RFC3, RFC4, RFC5, RHOC, RIF1, RIN2, RIN3, RNMT, RPA3, RPAP2, RPL10, RPL10A, RPL10L, RPL11, RPL12, RPL13, RPL14, RPL15, RPL17, RPL18A, RPL19, RPL21, RPL22, RPL23, RPL24, RPL27, RPL27A, RPL28, RPL3, RPL30, RPL34, RPL36, RPL38, RPL4, RPL6, RPL7, RPL7A, RPL8, RPL9, RPLP0, RPLP2, RPN1, RPN2, RPRD1A, RPRD1B, RPRD2, RPS11, RPS12, RPS13, RPS14, RPS15, RPS15A, RPS16, RPS17, RPS18, RPS19, RPS2, RPS20, RPS21, RPS23, RPS24, RPS25, RPS27A, RPS27L, RPS28, RPS29, RPS3, RPS3A, RPS4X, RPS5, RPS6, RPS8, RPS9, RPSA, RRBP1, RRP1B, RRP7A, RTCB, RTL8C, RTN4, RTRAF, RUSC2, RUVBL1, RUVBL2, RYR2, S100A10, S100A8, S100A9, SACS, SAFB, SAFB2, SALL1, SALL2, SALL4, SAR1A, SAR1B, SART3, SBSN, SCAF11, SCAF4, SCAMP2, SCAMP3, SCCPDH, SCN3A, SCYL1, SDHA, SDR9C7, SEC11A, SEC13, SEC16A, SEC22B, SEC23A, SEC23B, SEC24A, SEC24B, SEC24C, SEC31A, SEC61A1, SEC61A2, SEC61B, SEC63, SEH1L, SELENOH, SEPTIN11, SEPTIN7, SERPINB12, SERPINB3, SERPINB9, SERPINH1, SETD2, SF1, SF3A1, SF3B1, SF3B2, SF3B3, SF3B4, SFPQ, SFXN1, SH2D6, SHC2, SHOX2, SHROOM3, SKP1, SLC16A1, SLC25A11, SLC25A3, SLC25A5, SLC25A6, SLC29A1, SLC2A14, SLC34A3, SLC3A2, SLC7A5, SLIRP, SMARCA1, SMARCA2, SMARCA4, SMARCB1, SMARCC1, SMARCC2, SMARCD1, SMARCD2, SMARCD3, SMARCE1, SMC4, SMCHD1, SMG6, SMIM20, SMTN, SMU1, SND1, SNRNP200, SNRNP35, SNRNP40, SNRNP70, SNRPA, SNRPA1, SNRPB, SNRPB2, SNRPD1, SNRPD2, SNRPD3, SNRPE, SNRPF, SNU13, SNW1, SNX9, SORBS3, SOX2, SPATA7, SPCS1, SPCS2, SPCS3, SPG21, SPOP, SPTAN1, SPTBN1, SPTBN2, SRI, SRP14, SRP54, SRPRA, SRPRB, SRRM2, SRSF1, SRSF10, SRSF3, SRSF4, SRSF6, SRSF7, SRSF8, SRSF9, SS18, SS18L1, SSBP1, SSBP4, SSR1, SSR4, ST6GALNAC1, STAU2, STOML2, STRAP, STRN, STT3B, STX7, SUCLG2, SUFU, SUMO1, SUPT4H1, SUPT6H, SURF4, SYDE1, SYNCRIP, SYNGR2, SYPL1, TACC2, TAF15, TARDBP, TASOR, TBC1D10C, TBCC, TBL3, TCEA2, TCEANC, TCF20, TCP1, TENM3, TEX10, TFCP2, TFG, TFRC, TGM3, THOC2, THOC6, THRAP3, TIA1, TIAL1, TIMM50, TLL1, TMED10, TMED2, TMED3, TMED9, TMEM109, TMEM167A, TMEM214, TMEM33, TMEM43, TMEM97, TMEM9B, TMPO, TMX1, TNKS, TNPO1, TNPO3, TNRC6A, TOMM22, TOMM40, TOP2A, TP53, TPI1, TPM1, TPM3, TPR, TPST1, TRA2A, TRA2B, TRAF4, TRAF7, TRAPPC14, TRAPPC3, TRAPPC9, TRIM21, TRIM27, TRIM28, TRIM4, TRIM48, TRIM71, TRMU, TRNAU1AP, TSG101, TSLIG3A, TSLIG3B, TTC36, TTN, TUBA1B, TUBB, TUBB2A, TUBB3, TUBB4B, TUBB6, TUBB8, TUFM, TXN, TXNL4A, U2AF2, U2SURP, UBAP2, UBAP2L, UBE2NL, UBE2O, UBE2S, UBP1, UGGT1, UHRF1, UPF1, UPF3A, UQCR10, UQCRC2, URB1, USP24, USP7, USP9X, UTP20, UTRN, VAMP3, VAPA, VAPB, VARS1, VDAC1, VDAC2, VDAC3, VIM, VIRMA, VPS13C, VPS13D, VWA8, WDFY1, WDHD1, WDR18, WDR33, WDR36, WDR5, WDR54, WDR6, WDR82, WDR87, WTAP, WWP2, XAB2, XPO1, XPO5, XRCC6, XRN2, XTBD1, YBX1, YBX3, YIF1B, YTHDC1, YTHDC2, YTHDF1, YTHDF2, YTHDF3, YWHAB, YWHAE, YWHAH, YWHAQ, YWHAZ, ZCCHC8, ZDBF2, ZFPM1, ZFR, ZMPSTE24, ZMYM3, ZNF106, ZNF207, ZNF326, ZNF384, ZNF470, ZNF593, ZNF609, ZNF638, ZNRD2

Column: can-24-0044_supplementary_tables_suppst.xlsx-ST10A_Novel_events_selected-Unnamed_4
Genes (17): ALG6, ATG3, CACNA2D2, CCDC12, EIF2A, KCNT2, MRNIP, MRPS18A, MXRA8, MYO1F, OCRL, PLCD4, PSMB10, RBMX, RPS12, RPS15A, UQCC3
